Paper: PMC6139373
Gene lists read by software from the paper's tables and supplementary files (Rummagene). Names were converted to human gene symbols, whatever the organism studied; row order is not kept.

Column: v1.xml-Table_2-HRD_Frequency_15_Gene; v1.xml-Table_3-HRD_Frequency_15_Gene; v1.xml-Table_4-Mutation
Genes (15): WRN, ARID1A, ATRX, BRCA1, NBN, BRIP1, BLM, MRE11, PALB2, CHEK2, BRCA2, RAD50, ATM, FANCC, BAP1
